Paper: PMC8668379
Gene lists read by software from the paper's tables and supplementary files (Rummagene). Names were converted to human gene symbols, whatever the organism studied; row order is not kept.

Column: mmc1.docx-0-Sup_Table_1
Caption: Supplementary data 1
Genes (17): CCL11 CCL1 IL17A CCL3 CCL4 CXCL9 IL4 IL5 CXCL2 CXCL1 IL13 IL2 CCL2 CXCL10 IL10 IL6 CXCL11
